Paper: PMC9307320 (part 17 of 25)
Source: Rummagene, which extracts columns of genes from supplementary tables. Genes are given as human symbols even where the study used another organism, and not in the table's order.

Column: si_table_5_ddac043.xlsx-fibroblast-gene
Caption: AMD (n = 9) and control (n = 10) donors across each cell population (**Supplementary Material, Table S5**)  Click here for additional data file
Genes (1570): A2M, ABCA8, ABHD5, ABI2, ABI3BP, ABLIM1, ACADVL, ACAP2, ACSL3, ACSL4, ACTA2, ACTB, ACTG1, ACTN1, ACTN4, ACTR2, ADAMTS1, ADAMTSL3, ADD1, ADD3, ADH1B, ADH5, ADI1, ADIRF, ADM, AEBP1, AFF1, AFF4, AGT, AHCYL1, AHI1, AHNAK, AIG1, AK3, AKAP12, AKAP13, AKAP9, ALDH1A1, ALDH1A2, ALDH2, ALKAL2, AMD1, ANAPC11, ANAPC16, ANGPT1, ANKH, ANKRD11, ANKRD12, ANO6, ANP32B, ANP32E, ANTXR1, ANXA1, ANXA11, ANXA2, ANXA5, ANXA6, ANXA7, AP2B1, AP2M1, AP2S1, APLP2, APOD, APOE, APOL6, APP, APPL1, ARF1, ARF4, ARGLU1, ARHGAP21, ARHGAP29, ARHGAP42, ARHGAP5, ARHGDIA, ARHGEF12, ARID1B, ARID4B, ARID5B, ARIH1, ARL1, ARL2, ARL4D, ARL6IP1, ARL6IP5, ARLN, ARPC2, ARPC3, ARPC5, ARRDC3, ASH1L, ASPH, ATF3, ATF4, ATL3, ATP13A3, ATP1A1, ATP1B1, ATP1B3, ATP2A2, ATP5F1A, ATP5F1B, ATP5F1C, ATP5F1D, ATP5F1E, ATP5IF1, ATP5MC2, ATP5MC3, ATP5ME, ATP5MF, ATP5MG, ATP5MJ, ATP5MK, ATP5PD, ATP5PF, ATP5PO, ATP6AP2, ATP6V0E1, ATP6V1F, ATP6V1G1, ATRAID, ATRX, AURKAIP1, AZI2, B2M, B4GALT1, B4GALT5, BAG1, BAG3, BAMBI, BASP1, BAZ1B, BAZ2B, BBX, BCAP29, BCL6, BCLAF1, BDH2, BDP1, BEX3, BEX4, BGN, BHLHE40, BICC1, BLOC1S1, BLTP1, BLVRB, BMP5, BMPR2, BNIP3L, BOC, BOD1L1, BPNT2, BPTF, BRD2, BRD4, BRI3, BRK1, BSG, BST2, BTF3, BTG1, BTG2, BTG3, BZW1, C11orf58, C11orf96, C12orf57, C19orf53, C1QTNF1, C1R, C1RL, C1S, C1orf21, C3, C6orf62, C7, CA12, CACYBP, CALCOCO2, CALD1, CALM1, CALM2, CALM3, CALR, CALU, CAMK2D, CAMK2N1, CAMLG, CANX, CAPNS1, CAPZB, CAST, CAVIN1, CBX3, CBX5, CCDC47, CCDC50, CCDC68, CCDC71L, CCDC80, CCDC85B, CCL2, CCL26, CCN1, CCN2, CCND1, CCND2, CCNI, CCNL1, CCT7, CD151, CD164, CD302, CD46, CD59, CD63, CD74, CD81, CD9, CD99, CDC42, CDC50A, CDH11, CDKN1A, CDKN1C, CDO1, CDV3, CEBPB, CEBPD, CFAP97, CFD, CFH, CFL1, CFLAR, CGGBP1, CHCHD10, CHCHD2, CHD1, CHD2, CHD4, CHD9, CHI3L1, CHI3L2, CHMP1B, CHMP2A, CHMP5, CHRDL1, CHURC1, CIAO2B, CIRBP, CIRSR, CITED2, CLIC1, CLIC4, CLIP1, CLK1, CLMP, CLTA, CLTB, CLTC, CLU, CMPK1, CNBP, CNN3, CNTN1, COL10A1, COL1A1, COL1A2, COL25A1, COL3A1, COL4A1, COL4A2, COL6A1, COL6A2, COL8A1, COL8A2, COLEC12, COMMD6, COMT, COPE, COPS9, COX14, COX15, COX17, COX4I1, COX5B, COX6A1, COX6B1, COX6C, COX7A1, COX7A2, COX7A2L, COX7B, COX7C, COX8A, COXFA4, CP, CPE, CPED1, CPNE3, CPQ, CRABP1, CREB3L2, CREBRF, CREM, CRIM1, CRISPLD2, CRTAP, CRYAB, CSDE1, CSNK1A1, CSRNP1, CSRP2, CST3, CSTB, CTNNA1, CTNNAL1, CTNNB1, CTSB, CTSC, CTSD, CTSK, CTSL, CTSZ, CUTA, CUX1, CXCL12, CXCL2, CXCL8, CYB5A, CYB5R3, CYBA, CYBRD1, CYCS, CYP1B1, DAB2, DACT1, DAD1, DBI, DCN, DCTN3, DDAH2, DDIT3, DDIT4, DDIT4L, DDR2, DDT, DDX17, DDX18, DDX21, DDX24, DDX3X, DDX5, DDX6, DEK, DENND4A, DEPP1, DHRS3, DHX36, DIO2, DKK3, DMD, DNAJA1, DNAJB1, DNAJB14, DNAJB4, DNAJB6, DNAJB9, DNAJC1, DNAJC15, DNAJC3, DNAJC8, DPYSL2, DPYSL3, DRAP1, DSE, DST, DSTN, DTWD1, DUSP1, DUSP5, DUT, DYNC1H1, DYNC1I2, DYNC1LI2, DYNLL1, DYNLRB1, DYNLT3, EBF1, ECE1, ECH1, ECRG4, EDF1, EDN3, EEA1, EEF1A1, EEF1B2, EEF1D, EEF2, EFEMP1, EFNB2, EGFL6, EGFR, EGR1, EGR3, EID1, EIF1, EIF1AX, EIF1B, EIF2AK2, EIF2S2, EIF3A, EIF3E, EIF3F, EIF3G, EIF3H, EIF3I, EIF3J, EIF3K, EIF3L, EIF4A2, EIF4A3, EIF4B, EIF4G2, EIF4H, EIF5, EIF5A, EIF5B, ELL2, ELOB, ELOC, EMCN, EMILIN1, EMP1, EMP2, EMP3, ENG, ENO1, ENPP1, ENY2, EPAS1, EPB41L2, EPC1, EPHX1, EPS8, ERBIN, ERH, ERLEC1, ERRFI1, ESD, ETF1, ETS2, F3, FABP4, FABP5, FAM107A, FAM107B, FAM133B, FAM3C, FAU, FBLN1, FBLN5, FBN1, FBXO32, FCGRT, FERMT2, FGF7, FGFR1, FHL1, FHL2, FILIP1L, FIS1, FKBP2, FKBP5, FKBP8, FLNA, FLRT2, FMNL2, FMO2, FMOD, FN1, FNDC3A, FNDC3B, FOS, FOSB, FOSL2, FOXC1, FOXF2, FOXO3, FOXP1, FRMD6, FRZB, FSTL1, FTH1, FTL, FUS, FXR1, G0S2, G3BP1, GABARAPL1, GABARAPL2, GADD45A, GADD45B, GAPDH, GAS1, GATAD1, GBP2, GCC2, GCSH, GDF15, GDI2, GEM, GGT5, GHITM, GINM1, GLG1, GLS, GLUL, GMDS, GNAI2, GNAQ, GNAS, GNB1, GNB2, GNG11, GNG5, GOLGA4, GOLGB1, GOLIM4, GOLM2, GPBP1, GPC3, GPNMB, GPRC5A, GPX3, GPX4, GSN, GSTM3, GSTO1, GSTP1, GTF2A2, GTF2B, GTF2I, GUCY1A1, GUK1, H1-10, H2AJ, H2AX, H2AZ1, H2AZ2, H3-3A, H3-3B, H4C3, HADHA, HDDC2, HDGFL3, HDLBP, HERPUD1, HES1, HEXIM1, HHIP, HIF1A, HIGD1A, HINT1, HIPK2, HIPK3, HLA-A, HLA-B, HLA-C, HLA-E, HMGB1, HMGB2, HMGN1, HMGN2, HMGN3, HMOX1, HNRNPA0, HNRNPA1, HNRNPA2B1, HNRNPA3, HNRNPAB, HNRNPC, HNRNPD, HNRNPDL, HNRNPF, HNRNPH1, HNRNPH3, HNRNPK, HNRNPM, HNRNPR, HNRNPU, HOOK3, HP1BP3, HSBP1, HSP90AA1, HSP90AB1, HSP90B1, HSPA1A, HSPA1B, HSPA5, HSPA8, HSPA9, HSPB1, HSPB6, HSPD1, HSPE1, HSPH1, ICAM1, ID1, ID2, ID3, IDS, IER2, IER3, IER5, IER5L, IFI16, IFI6, IFITM1, IFITM2, IFITM3, IFNAR1, IFNGR2, IFRD1, IGFBP2, IGFBP3, IGFBP4, IGFBP5, IGFBP6, IGFBP7, IL1R1, IL33, IL6, IL6ST, INTS6, IPO7, IQGAP1, IRF1, IRF2BP2, ISCU, ISLR, ISYNA1, ITGA10, ITGA8, ITGAV, ITGB1, ITGB5, ITM2B, ITPRID2, JAG1, JAK1, JAM3, JCAD, JMJD1C, JTB, JUN, JUNB, JUND, KANK2, KCNE4, KCTD12, KDELR1, KDELR2, KDM6B, KDSR, KHDRBS1, KIAA0040, KIDINS220, KIF5B, KLF10, KLF2, KLF4, KLF6, KLF9, KMT2A, KMT2C, KMT2E, KPNB1, KRT10, KTN1, LAMA2, LAMA4, LAMB1, LAMP1, LAMP2, LAMTOR4, LAMTOR5, LAP3, LAPTM4A, LARP7, LDHA, LDHB, LEPR, LEPROT, LGALS1, LGALS3, LGALS3BP, LHFPL6, LIFR, LIMA1, LIMCH1, LIMS1, LITAF, LMAN1, LMCD1, LMNA, LMO4, LMOD1, LPIN1, LPL, LPP, LRP1, LRPAP1, LSP1, LTBP2, LTBP3, LTBP4, LUC7L3, LXN, LY6E, MACF1, MAF, MAFB, MAFF, MAGED2, MAN1C1, MAP1B, MAP1LC3A, MAP1LC3B, MAP3K20, MAP4, MARCHF6, MARCKS, MAT2A, MBNL1, MBNL2, MCFD2, MCL1, MDFIC, MDH1, MDK, MED13, MEDAG, MESD, METAP2, METTL9, MFAP4, MFGE8, MGP, MGST1, MGST3, MICOS10, MIDN, MIER1, MIF, MKLN1, MKNK2, MMP14, MMP2, MORF4L1, MORF4L2, MPC2, MPHOSPH8, MPZL1, MRC2, MRFAP1, MRNIP, MRPL20, MRPL33, MRPS21, MSI2, MSN, MT-ATP6, MT-ATP8, MT-CO1, MT-CO2, MT-CO3, MT-CYB, MT-ND1, MT-ND2, MT-ND3, MT-ND4, MT-ND4L, MT-ND5, MT-ND6, MT1A, MT1E, MT1M, MT1X, MT2A, MTCH1, MTDH, MTPN, MXRA7, MXRA8, MYADM, MYC, MYCBP2, MYH10, MYH9, MYL12A, MYL12B, MYL6, MYL9, MYOC, MZT2B, N4BP2L2, NAA38, NABP1, NACA, NAMPT, NAP1L1, NARS1, NASP, NAV1, NBL1, NCKAP1, NCOA7, NCOR1, NDFIP1, NDN, NDNF, NDRG1, NDUFA1, NDUFA11, NDUFA13, NDUFA2, NDUFA3, NDUFA5, NDUFAB1, NDUFAF3, NDUFB1, NDUFB10, NDUFB11, NDUFB2, NDUFB4, NDUFB7, NDUFB8, NDUFC1, NDUFC2, NDUFS4, NDUFS5, NDUFS6, NDUFS8, NECAB1, NEDD8, NENF, NFAT5, NFE2L1, NFE2L2, NFIA, NFIB, NFIC, NFIL3, NFIX, NFKBIA, NFKBIZ, NHERF2, NID1, NIPBL, NKTR, NNMT, NONO, NOP53, NPC2, NPM1, NR2F1, NR2F2, NR3C1, NR4A1, NR4A3, NRIP1, NRP1, NRP2, NSA2, NSD3, NSRP1, NUCB1, NUCB2, NUCKS1, NUCLEOLIN, NUDC, NUDT4, NUFIP2, NUPR1, OAF, OAT, OAZ1, OCIAD1, ODC1, ODF2L, OGA, OGN, OLFML3, OMD, OSBPL8, OSMR, OST4, OSTC, OTULINL, P4HB, PA2G4, PABPC1, PABPC4, PAIP2, PAK2, PAPOLA, PAPSS2, PARK7, PBX1, PCBP1, PCBP2, PCDH9, PCF11, PCM1, PCMTD1, PCNP, PCOLCE, PCP4, PDCD4, PDE1C, PDE5A, PDGFRA, PDGFRB, PDIA3, PDIA6, PDK4, PDLIM2, PDLIM5, PEBP1, PENK, PFDN2, PFDN5, PFKFB3, PFN1, PGAM1, PGK1, PGRMC1, PHACTR2, PHC2, PHF3, PHIP, PHLDA1, PHLDB2, PHPT1, PI16, PIAS1, PID1, PIEZO2, PIK3C2A, PIK3R1, PIM1, PITPNC1, PITX1, PITX2, PJA2, PKDCC, PKIG, PKM, PLA2G2A, PLAAT4, PLAC9, PLAGL1, PLAT, PLCG2, PLD3, PLEKHA6, PLIN2, PLK2, PLPP1, PLPP3, PLSCR1, PLXNC1, PMEPA1, PMP22, PNISR, PNN, PNRC1, PNRC2, POLR2A, POLR2L, POMP, POR, PPA1, PPDPF, PPIA, PPIB, PPIG, PPP1CB, PPP1R10, PPP1R12A, PPP1R12B, PPP1R15A, PRDX1, PRDX2, PRDX5, PRDX6, PRELP, PRKAR1A, PRKDC, PRNP, PRP4K, PRPF40A, PRRC2C, PRRX1, PRRX2, PSAP, PSIP1, PSMA1, PSMA2, PSMA3, PSMA4, PSMA7, PSMB1, PSMB3, PSMB4, PSMB5, PSMC5, PSMD8, PSME1, PSME2, PTBP1, PTCH1, PTEN, PTGDS, PTGES3, PTGS2, PTMA, PTMS, PTN, PTP4A1, PTP4A2, PTPN13, PTPRA, PTPRG, PTTG1IP, PTX3, PUM1, PURA, QKI, RAB13, RAB14, RAB1A, RAB21, RAB2A, RAB34, RAB7A, RABAC1, RABGAP1L, RAC1, RACK1, RAD21, RAMP2, RAN, RAP1B, RARRES1, RARRES2, RASD1, RB1CC1, RBBP4, RBBP6, RBBP7, RBIS, RBM25, RBM3, RBM39, RBM8A, RBMS1, RBMS3, RBMX, RBP1, RBP4, RBPJ, RBPMS, RBX1, RCAN1, RCAN2, RCN2, RDH10, RDX, REEP5, REL, REV3L, RGCC, RGS16, RGS5, RHBDD2, RHEB, RHOA, RHOB, RHOBTB3, RHOC, RHOQ, RIF1, RND3, RNF11, RNF7, RNH1, RO60, ROCK1, ROCK2, ROMO1, RORA, RORB, RPL10, RPL10A, RPL11, RPL12, RPL13, RPL13A, RPL14, RPL15, RPL17, RPL18, RPL18A, RPL19, RPL21, RPL22, RPL22L1, RPL23, RPL23A, RPL24, RPL26, RPL27, RPL27A, RPL28, RPL29, RPL3, RPL30, RPL31, RPL32, RPL34, RPL35, RPL35A, RPL36, RPL36A, RPL36AL, RPL37, RPL37A, RPL38, RPL39, RPL4, RPL41, RPL5, RPL6, RPL7, RPL7A, RPL8, RPL9, RPLP0, RPLP1, RPLP2, RPN2, RPS10, RPS11, RPS12, RPS13, RPS14, RPS15, RPS15A, RPS16, RPS17, RPS18, RPS19, RPS2, RPS20, RPS21, RPS23, RPS24, RPS25, RPS26, RPS27, RPS27A, RPS27L, RPS28, RPS29, RPS3, RPS3A, RPS4X, RPS4Y1, RPS5, RPS6, RPS7, RPS8, RPS9, RPSA, RRAS, RRBP1, RSF1, RSL1D1, RSL24D1, RSPO3, RSRC2, RSRP1, RTF1, RTN4, RTRAF, RWDD1, RYBP, S100A10, S100A11, S100A13, S100A4, S100A6, S100A9, S1PR3, SAA1, SAP18, SAR1A, SARAF, SAT1, SAT2, SAV1, SBDS, SCAF11, SCARA5, SCARB2, SCP2, SDC2, SDC4, SDCBP, SDHD, SDS, SEC11A, SEC22B, SEC31A, SEC61B, SEC61G, SEC62, SEC63, SELENBP1, SELENOF, SELENOH, SELENOK, SELENOM, SELENOP, SELENOS, SELENOT, SELENOW, SEM1, SEMA4A, SENP6, SEPTIN11, SEPTIN7, SERBP1, SERF2, SERINC1, SERINC3, SERP1, SERPINB1, SERPINE1, SERPINF1, SERPING1, SERPINH1, SERTAD1, SESN3, SESTD1, SET, SETBP1, SETX, SF1, SF3B1, SF3B2, SF3B6, SFPQ, SFRP4, SH3BGRL, SH3BGRL3, SH3BP5, SH3YL1, SIVA1, SKIL, SKP1, SLC12A2, SLC25A3, SLC25A36, SLC25A37, SLC25A5, SLC25A6, SLC2A3, SLC38A2, SLC39A14, SLC3A2, SLC4A7, SLC7A8, SLFN5, SLIRP, SLK, SLPI, SLTM, SMAD3, SMAD5, SMAD9, SMARCA2, SMARCA5, SMG1, SMIM14, SMOC2, SNRNP70, SNRPB2, SNRPD2, SNRPD3, SNRPF, SNRPG, SNRPN, SNTB2, SNU13, SNX3, SOCS3, SOD1, SOD2, SOD3, SON, SORBS2, SOX4, SP100, SPAG9, SPARC, SPARCL1, SPART, SPCS1, SPCS2, SPCS3, SPEN, SPINT2, SPTAN1, SPTBN1, SQSTM1, SREK1, SRGN, SRI, SRP14, SRP9, SRRM1, SRRM2, SRSF10, SRSF11, SRSF2, SRSF3, SRSF4, SRSF5, SRSF7, SRSF9, SSB, SSBP1, SSBP3, SSPN, SSR1, SSR2, SSR3, SSR4, ST13, STAG2, STAT3, STAU1, STEAP4, STK39, STMN1, STOM, SUB1, SUGT1, SULF1, SULF2, SUMO2, SUPT5H, SVIL, SYF2, SYNCRIP, SYNE1, SYNPO2, TACC1, TAF1D, TAF7, TAGLN, TAGLN2, TALDO1, TAOK1, TAX1BP1, TBCA, TBL1XR1, TCEA1, TCEAL2, TCEAL3, TCEAL4, TCEAL9, TCF25, TCF4, TERF2IP, TGFBI, TGFBR2, TGFBR3, TGM2, TGOLN2, THBS1, THRAP3, THSD4, THY1, TIMP1, TIMP2, TIMP3, TIPARP, TJP1, TKT, TLE4, TLE5, TLN1, TM4SF1, TM9SF3, TMA7, TMBIM4, TMBIM6, TMCO1, TMED10, TMED2, TMEM14C, TMEM165, TMEM176A, TMEM176B, TMEM230, TMEM248, TMEM258, TMEM50A, TMEM59, TMEM98, TMF1, TMOD3, TMSB10, TMSB4X, TMT1A, TMX4, TNFAIP2, TNFAIP6, TNFRSF1A, TNFSF10, TNNC1, TNPO1, TNRC6A, TNRC6B, TNRC6C, TNS1, TNS2, TNS3, TOB1, TOMM20, TOMM7, TOP1, TPD52L1, TPI1, TPM1, TPM2, TPM3, TPM4, TPR, TPT1, TRA2A, TRA2B, TRAM1, TRDN, TRIB1, TRIM8, TRIP11, TRIR, TRMT112, TSC22D1, TSC22D2, TSC22D3, TSPAN3, TSPAN4, TSPO, TSPYL1, TSPYL2, TTC3, TUBA1A, TUBA1B, TUBA1C, TUBB, TUBB4B, TUT4, TXN, TXNIP, TXNRD1, U2SURP, UACA, UAP1, UBA52, UBB, UBC, UBE2B, UBE2D3, UBE2H, UBE2I, UBE2S, UBL5, UBXN1, UBXN4, UFC1, UGCG, UGP2, UQCR10, UQCR11, UQCRB, UQCRH, UQCRQ, USP34, USP53, USP8, USP9X, UTRN, VAMP2, VAMP5, VAPA, VASN, VCAM1, VCAN, VCP, VDAC1, VDAC2, VEGFB, VIM, VIT, VMO1, VMP1, VPS13C, VPS28, WAC, WASF2, WASL, WDR83OS, WFDC2, WLS, WNK1, WSB1, WTAP, WWTR1, XBP1, XRCC5, XRCC6, YAP1, YBX1, YBX3, YME1L1, YTHDC1, YWHAB, YWHAE, YWHAG, YWHAH, YWHAQ, YWHAZ, YY1, ZBTB16, ZBTB20, ZC3H13, ZC3H15, ZCCHC24, ZEB1, ZEB2, ZFAND5, ZFHX3, ZFHX4, ZFP36, ZFP36L1, ZFP36L2, ZNF106, ZNF207, ZNF292, ZNF503, ZNF638, ZNF706, ZRANB2

Column: si_table_5_ddac043.xlsx-fibroblast-ensembl_id
Caption: AMD (n = 9) and control (n = 10) donors across each cell population (**Supplementary Material, Table S5**)  Click here for additional data file
Genes (1557): A2M, ABCA8, ABHD5, ABI2, ABI3BP, ABLIM1, ACADVL, ACAP2, ACSL3, ACSL4, ACTA2, ACTB, ACTG1, ACTN1, ACTN4, ACTR2, ADAMTS1, ADAMTSL3, ADD1, ADD3, ADH1B, ADH5, ADI1, ADIRF, ADM, AEBP1, AFF1, AFF4, AGT, AHCYL1, AHI1, AHNAK, AIG1, AK3, AKAP12, AKAP13, AKAP9, ALDH1A1, ALDH1A2, ALDH2, ALKAL2, AMD1, ANAPC11, ANAPC16, ANGPT1, ANKH, ANKRD11, ANKRD12, ANO6, ANP32B, ANP32E, ANTXR1, ANXA1, ANXA11, ANXA2, ANXA5, ANXA6, ANXA7, AP2B1, AP2M1, AP2S1, APLP2, APOD, APOE, APOL6, APP, APPL1, ARF1, ARF4, ARGLU1, ARHGAP21, ARHGAP29, ARHGAP42, ARHGAP5, ARHGDIA, ARHGEF12, ARID1B, ARID4B, ARID5B, ARIH1, ARL1, ARL2, ARL4D, ARL6IP1, ARL6IP5, ARLN, ARPC2, ARPC3, ARPC5, ARRDC3, ASH1L, ASPH, ATF3, ATF4, ATL3, ATP13A3, ATP1A1, ATP1B1, ATP1B3, ATP2A2, ATP5F1A, ATP5F1B, ATP5F1C, ATP5F1D, ATP5F1E, ATP5IF1, ATP5MC2, ATP5MC3, ATP5ME, ATP5MF, ATP5MG, ATP5MJ, ATP5MK, ATP5PD, ATP5PF, ATP5PO, ATP6AP2, ATP6V0E1, ATP6V1F, ATP6V1G1, ATRAID, ATRX, AURKAIP1, AZI2, B2M, B4GALT1, B4GALT5, BAG1, BAG3, BAMBI, BASP1, BAZ1B, BAZ2B, BBX, BCAP29, BCL6, BCLAF1, BDH2, BDP1, BEX3, BEX4, BGN, BHLHE40, BICC1, BLOC1S1, BLTP1, BLVRB, BMP5, BMPR2, BNIP3L, BOC, BOD1L1, BPNT2, BPTF, BRD2, BRD4, BRI3, BRK1, BSG, BST2, BTF3, BTG1, BTG2, BTG3, BZW1, C11orf58, C11orf96, C12orf57, C19orf53, C1QTNF1, C1R, C1RL, C1S, C1orf21, C3, C6orf62, C7, CA12, CACYBP, CALCOCO2, CALD1, CALM1, CALM2, CALM3, CALR, CALU, CAMK2D, CAMK2N1, CAMLG, CANX, CAPNS1, CAPZB, CAST, CAVIN1, CBX3, CBX5, CCDC47, CCDC50, CCDC68, CCDC71L, CCDC80, CCDC85B, CCL2, CCL26, CCN1, CCN2, CCND1, CCND2, CCNI, CCNL1, CCT7, CD151, CD164, CD302, CD46, CD59, CD63, CD74, CD81, CD9, CD99, CDC42, CDC50A, CDH11, CDKN1A, CDKN1C, CDO1, CDV3, CEBPB, CEBPD, CFAP97, CFD, CFH, CFL1, CFLAR, CGGBP1, CHCHD10, CHCHD2, CHD1, CHD2, CHD4, CHD9, CHI3L1, CHI3L2, CHMP1B, CHMP2A, CHMP5, CHRDL1, CHURC1, CIAO2B, CIRBP, CIRSR, CITED2, CLIC1, CLIC4, CLIP1, CLK1, CLMP, CLTA, CLTB, CLTC, CLU, CMPK1, CNBP, CNN3, CNTN1, COL10A1, COL1A1, COL1A2, COL25A1, COL3A1, COL4A1, COL4A2, COL6A1, COL6A2, COL8A1, COL8A2, COLEC12, COMMD6, COMT, COPE, COPS9, COX14, COX15, COX17, COX4I1, COX5B, COX6A1, COX6B1, COX6C, COX7A1, COX7A2, COX7A2L, COX7B, COX7C, COX8A, COXFA4, CP, CPE, CPED1, CPNE3, CPQ, CRABP1, CREB3L2, CREBRF, CREM, CRIM1, CRISPLD2, CRTAP, CRYAB, CSDE1, CSNK1A1, CSRNP1, CSRP2, CST3, CSTB, CTNNA1, CTNNAL1, CTNNB1, CTSB, CTSC, CTSD, CTSK, CTSL, CTSZ, CUTA, CUX1, CXCL12, CXCL2, CXCL8, CYB5A, CYB5R3, CYBA, CYBRD1, CYCS, CYP1B1, DAB2, DACT1, DAD1, DBI, DCN, DCTN3, DDAH2, DDIT3, DDIT4, DDIT4L, DDR2, DDT, DDX17, DDX18, DDX21, DDX24, DDX3X, DDX5, DDX6, DEK, DENND4A, DEPP1, DHRS3, DHX36, DIO2, DKK3, DMD, DNAJA1, DNAJB1, DNAJB14, DNAJB4, DNAJB6, DNAJB9, DNAJC1, DNAJC15, DNAJC3, DNAJC8, DPYSL2, DPYSL3, DRAP1, DSE, DST, DSTN, DTWD1, DUSP1, DUSP5, DUT, DYNC1H1, DYNC1I2, DYNC1LI2, DYNLL1, DYNLRB1, DYNLT3, EBF1, ECE1, ECH1, ECRG4, EDF1, EDN3, EEA1, EEF1A1, EEF1B2, EEF1D, EEF2, EFEMP1, EFNB2, EGFL6, EGFR, EGR1, EGR3, EID1, EIF1, EIF1AX, EIF1B, EIF2AK2, EIF2S2, EIF3A, EIF3E, EIF3F, EIF3G, EIF3H, EIF3I, EIF3J, EIF3K, EIF3L, EIF4A2, EIF4A3, EIF4B, EIF4G2, EIF4H, EIF5, EIF5A, EIF5B, ELL2, ELOB, ELOC, EMCN, EMILIN1, EMP1, EMP2, EMP3, ENG, ENO1, ENPP1, ENY2, EPAS1, EPB41L2, EPC1, EPHX1, EPS8, ERBIN, ERH, ERLEC1, ERRFI1, ESD, ETF1, ETS2, F3, FABP4, FABP5, FAM107A, FAM107B, FAM133B, FAM3C, FAU, FBLN1, FBLN5, FBN1, FBXO32, FCGRT, FERMT2, FGF7, FGFR1, FHL1, FHL2, FILIP1L, FIS1, FKBP2, FKBP5, FKBP8, FLNA, FLRT2, FMNL2, FMO2, FMOD, FN1, FNDC3A, FNDC3B, FOS, FOSB, FOSL2, FOXC1, FOXF2, FOXO3, FOXP1, FRMD6, FRZB, FSTL1, FTH1, FTL, FUS, FXR1, G0S2, G3BP1, GABARAPL1, GABARAPL2, GADD45A, GADD45B, GAPDH, GAS1, GATAD1, GBP2, GCC2, GCSH, GDF15, GDI2, GEM, GGT5, GHITM, GINM1, GLG1, GLS, GLUL, GMDS, GNAI2, GNAQ, GNAS, GNB1, GNB2, GNG11, GNG5, GOLGA4, GOLGB1, GOLIM4, GOLM2, GPBP1, GPC3, GPNMB, GPRC5A, GPX3, GPX4, GSN, GSTM3, GSTO1, GSTP1, GTF2A2, GTF2B, GTF2I, GUCY1A1, GUK1, H1-10, H2AJ, H2AX, H2AZ1, H2AZ2, H3-3A, H3-3B, H4C3, HADHA, HDDC2, HDGFL3, HDLBP, HERPUD1, HES1, HEXIM1, HHIP, HIF1A, HIGD1A, HINT1, HIPK2, HIPK3, HLA-A, HLA-B, HLA-C, HLA-E, HMGB1, HMGB2, HMGN1, HMGN2, HMGN3, HMOX1, HNRNPA0, HNRNPA1, HNRNPA2B1, HNRNPA3, HNRNPAB, HNRNPC, HNRNPD, HNRNPDL, HNRNPF, HNRNPH1, HNRNPH3, HNRNPK, HNRNPM, HNRNPR, HNRNPU, HOOK3, HP1BP3, HSBP1, HSP90AA1, HSP90AB1, HSP90B1, HSPA1A, HSPA1B, HSPA5, HSPA8, HSPA9, HSPB1, HSPB6, HSPD1, HSPE1, HSPH1, ICAM1, ID1, ID2, ID3, IDS, IER2, IER3, IER5, IER5L, IFI16, IFI6, IFITM1, IFITM2, IFITM3, IFNAR1, IFNGR2, IFRD1, IGFBP2, IGFBP3, IGFBP4, IGFBP5, IGFBP6, IGFBP7, IL1R1, IL33, IL6, IL6ST, INTS6, IPO7, IQGAP1, IRF1, IRF2BP2, ISCU, ISLR, ISYNA1, ITGA10, ITGA8, ITGAV, ITGB1, ITGB5, ITM2B, ITPRID2, JAG1, JAK1, JAM3, JCAD, JMJD1C, JTB, JUN, JUNB, JUND, KANK2, KCNE4, KCTD12, KDELR1, KDELR2, KDM6B, KDSR, KHDRBS1, KIAA0040, KIDINS220, KIF5B, KLF10, KLF2, KLF4, KLF6, KLF9, KMT2A, KMT2C, KMT2E, KPNB1, KRT10, KTN1, LAMA2, LAMA4, LAMB1, LAMP1, LAMP2, LAMTOR4, LAMTOR5, LAP3, LAPTM4A, LARP7, LDHA, LDHB, LEPR, LEPROT, LGALS1, LGALS3, LGALS3BP, LHFPL6, LIFR, LIMA1, LIMCH1, LIMS1, LITAF, LMAN1, LMCD1, LMNA, LMO4, LMOD1, LPIN1, LPL, LPP, LRP1, LRPAP1, LSP1, LTBP2, LTBP3, LTBP4, LUC7L3, LXN, LY6E, MACF1, MAF, MAFB, MAFF, MAGED2, MAN1C1, MAP1B, MAP1LC3A, MAP1LC3B, MAP3K20, MAP4, MARCHF6, MARCKS, MAT2A, MBNL1, MBNL2, MCFD2, MCL1, MDFIC, MDH1, MDK, MED13, MEDAG, MESD, METAP2, METTL9, MFAP4, MFGE8, MGP, MGST1, MGST3, MICOS10, MIDN, MIER1, MIF, MKLN1, MKNK2, MMP14, MMP2, MORF4L1, MORF4L2, MPC2, MPHOSPH8, MPZL1, MRC2, MRFAP1, MRNIP, MRPL20, MRPL33, MRPS21, MSI2, MSN, MT1A, MT1E, MT1M, MT1X, MT2A, MTCH1, MTDH, MTPN, MXRA7, MXRA8, MYADM, MYC, MYCBP2, MYH10, MYH9, MYL12A, MYL12B, MYL6, MYL9, MYOC, MZT2B, N4BP2L2, NAA38, NABP1, NACA, NAMPT, NAP1L1, NARS1, NASP, NAV1, NCKAP1, NCOA7, NCOR1, NDFIP1, NDN, NDNF, NDRG1, NDUFA1, NDUFA11, NDUFA13, NDUFA2, NDUFA3, NDUFA5, NDUFAB1, NDUFAF3, NDUFB1, NDUFB10, NDUFB11, NDUFB2, NDUFB4, NDUFB7, NDUFB8, NDUFC1, NDUFC2, NDUFS4, NDUFS5, NDUFS6, NDUFS8, NECAB1, NEDD8, NENF, NFAT5, NFE2L1, NFE2L2, NFIA, NFIB, NFIC, NFIL3, NFIX, NFKBIA, NFKBIZ, NHERF2, NID1, NIPBL, NKTR, NNMT, NONO, NOP53, NPC2, NPM1, NR2F1, NR2F2, NR3C1, NR4A1, NR4A3, NRIP1, NRP1, NRP2, NSA2, NSD3, NSRP1, NUCB1, NUCB2, NUCKS1, NUCLEOLIN, NUDC, NUDT4, NUFIP2, NUPR1, OAF, OAT, OAZ1, OCIAD1, ODC1, ODF2L, OGA, OGN, OLFML3, OMD, OSBPL8, OSMR, OST4, OSTC, OTULINL, P4HB, PA2G4, PABPC1, PABPC4, PAIP2, PAK2, PAPOLA, PAPSS2, PARK7, PBX1, PCBP1, PCBP2, PCDH9, PCF11, PCM1, PCMTD1, PCNP, PCOLCE, PCP4, PDCD4, PDE1C, PDE5A, PDGFRA, PDGFRB, PDIA3, PDIA6, PDK4, PDLIM2, PDLIM5, PEBP1, PENK, PFDN2, PFDN5, PFKFB3, PFN1, PGAM1, PGK1, PGRMC1, PHACTR2, PHC2, PHF3, PHIP, PHLDA1, PHLDB2, PHPT1, PI16, PIAS1, PID1, PIEZO2, PIK3C2A, PIK3R1, PIM1, PITPNC1, PITX1, PITX2, PJA2, PKDCC, PKIG, PKM, PLA2G2A, PLAAT4, PLAC9, PLAGL1, PLAT, PLCG2, PLD3, PLEKHA6, PLIN2, PLK2, PLPP1, PLPP3, PLSCR1, PLXNC1, PMEPA1, PMP22, PNISR, PNN, PNRC1, PNRC2, POLR2A, POLR2L, POMP, POR, PPA1, PPDPF, PPIA, PPIB, PPIG, PPP1CB, PPP1R10, PPP1R12A, PPP1R12B, PPP1R15A, PRDX1, PRDX2, PRDX5, PRDX6, PRELP, PRKAR1A, PRKDC, PRNP, PRP4K, PRPF40A, PRRC2C, PRRX1, PRRX2, PSAP, PSIP1, PSMA1, PSMA2, PSMA3, PSMA4, PSMA7, PSMB1, PSMB3, PSMB4, PSMB5, PSMC5, PSMD8, PSME1, PSME2, PTBP1, PTCH1, PTEN, PTGDS, PTGES3, PTGS2, PTMA, PTMS, PTN, PTP4A1, PTP4A2, PTPN13, PTPRA, PTPRG, PTTG1IP, PTX3, PUM1, PURA, QKI, RAB13, RAB14, RAB1A, RAB21, RAB2A, RAB34, RAB7A, RABAC1, RABGAP1L, RAC1, RACK1, RAD21, RAMP2, RAN, RAP1B, RARRES1, RARRES2, RASD1, RB1CC1, RBBP4, RBBP6, RBBP7, RBIS, RBM25, RBM3, RBM39, RBM8A, RBMS1, RBMS3, RBMX, RBP1, RBP4, RBPJ, RBPMS, RBX1, RCAN1, RCAN2, RCN2, RDH10, RDX, REEP5, REL, REV3L, RGCC, RGS16, RGS5, RHBDD2, RHEB, RHOA, RHOB, RHOBTB3, RHOC, RHOQ, RIF1, RND3, RNF11, RNF7, RNH1, RO60, ROCK1, ROCK2, ROMO1, RORA, RORB, RPL10, RPL10A, RPL11, RPL12, RPL13, RPL13A, RPL14, RPL15, RPL17, RPL18, RPL18A, RPL19, RPL21, RPL22, RPL22L1, RPL23, RPL23A, RPL24, RPL26, RPL27, RPL27A, RPL28, RPL29, RPL3, RPL30, RPL31, RPL32, RPL34, RPL35, RPL35A, RPL36, RPL36A, RPL36AL, RPL37, RPL37A, RPL38, RPL39, RPL4, RPL41, RPL5, RPL6, RPL7, RPL7A, RPL8, RPL9, RPLP0, RPLP1, RPLP2, RPN2, RPS10, RPS11, RPS12, RPS13, RPS14, RPS15, RPS15A, RPS16, RPS17, RPS18, RPS19, RPS2, RPS20, RPS21, RPS23, RPS24, RPS25, RPS26, RPS27, RPS27A, RPS27L, RPS28, RPS29, RPS3, RPS3A, RPS4X, RPS4Y1, RPS5, RPS6, RPS7, RPS8, RPS9, RPSA, RRAS, RRBP1, RSF1, RSL1D1, RSL24D1, RSPO3, RSRC2, RSRP1, RTF1, RTN4, RTRAF, RWDD1, RYBP, S100A10, S100A11, S100A13, S100A4, S100A6, S100A9, S1PR3, SAA1, SAP18, SAR1A, SARAF, SARS1, SAT1, SAT2, SAV1, SBDS, SCAF11, SCARA5, SCARB2, SCP2, SDC2, SDC4, SDCBP, SDHD, SDS, SEC11A, SEC22B, SEC31A, SEC61B, SEC61G, SEC62, SEC63, SELENBP1, SELENOF, SELENOH, SELENOK, SELENOM, SELENOP, SELENOS, SELENOT, SELENOW, SEM1, SEMA4A, SENP6, SEPTIN11, SEPTIN2, SEPTIN7, SERBP1, SERF2, SERINC1, SERINC3, SERP1, SERPINB1, SERPINE1, SERPINF1, SERPING1, SERPINH1, SERTAD1, SESN3, SESTD1, SET, SETBP1, SETX, SF1, SF3B1, SF3B2, SF3B6, SFPQ, SFRP4, SH3BGRL, SH3BGRL3, SH3BP5, SH3YL1, SIVA1, SKIL, SKP1, SLC12A2, SLC25A3, SLC25A36, SLC25A37, SLC25A5, SLC25A6, SLC2A3, SLC38A2, SLC39A14, SLC3A2, SLC4A7, SLC7A8, SLFN5, SLIRP, SLK, SLPI, SLTM, SMAD3, SMAD5, SMAD9, SMARCA2, SMARCA5, SMG1, SMIM14, SMOC2, SNRNP70, SNRPB2, SNRPD2, SNRPD3, SNRPF, SNRPG, SNRPN, SNTB2, SNU13, SNX3, SOCS3, SOD1, SOD3, SON, SORBS2, SOX4, SP100, SPAG9, SPARC, SPARCL1, SPART, SPCS1, SPCS2, SPCS3, SPEN, SPINT2, SPTAN1, SPTBN1, SQSTM1, SREK1, SRGN, SRI, SRP14, SRP9, SRRM1, SRRM2, SRSF10, SRSF11, SRSF2, SRSF3, SRSF4, SRSF5, SRSF7, SRSF9, SSB, SSBP1, SSBP3, SSPN, SSR1, SSR2, SSR3, SSR4, ST13, STAG2, STAT3, STAU1, STEAP4, STK39, STMN1, STOM, SUB1, SUGT1, SULF1, SULF2, SUMO2, SUPT5H, SVIL, SYF2, SYNCRIP, SYNE1, SYNPO2, TACC1, TAF1D, TAF7, TAGLN, TAGLN2, TALDO1, TAOK1, TAX1BP1, TBCA, TBL1XR1, TCEA1, TCEAL2, TCEAL3, TCEAL4, TCEAL9, TCF25, TCF4, TERF2IP, TGFBI, TGFBR2, TGFBR3, TGM2, TGOLN2, THBS1, THRAP3, THSD4, THY1, TIMP1, TIMP2, TIMP3, TIPARP, TJP1, TKT, TLE4, TLE5, TLN1, TM4SF1, TM9SF3, TMA7, TMBIM4, TMBIM6, TMCO1, TMED10, TMED2, TMEM14C, TMEM165, TMEM176A, TMEM176B, TMEM230, TMEM248, TMEM258, TMEM50A, TMEM59, TMEM98, TMF1, TMOD3, TMSB10, TMSB4X, TMT1A, TMX4, TNFAIP2, TNFAIP6, TNFRSF1A, TNFSF10, TNNC1, TNPO1, TNRC6A, TNRC6B, TNRC6C, TNS1, TNS2, TNS3, TOB1, TOMM20, TOMM7, TOP1, TPD52L1, TPI1, TPM1, TPM2, TPM3, TPM4, TPR, TPT1, TRA2A, TRA2B, TRAM1, TRDN, TRIB1, TRIM8, TRIP11, TRIR, TRMT112, TSC22D1, TSC22D2, TSC22D3, TSPAN3, TSPAN4, TSPO, TSPYL1, TSPYL2, TTC3, TUBA1A, TUBA1B, TUBA1C, TUBB, TUBB4B, TUT4, TXN, TXNIP, TXNRD1, U2SURP, UACA, UAP1, UBA52, UBB, UBC, UBE2B, UBE2D3, UBE2H, UBE2I, UBE2S, UBL5, UBXN1, UBXN4, UFC1, UGCG, UGP2, UQCR10, UQCR11, UQCRB, UQCRH, UQCRQ, USP34, USP53, USP8, USP9X, UTRN, VAMP2, VAMP5, VAPA, VASN, VCAM1, VCAN, VCP, VDAC1, VDAC2, VEGFB, VIM, VIT, VMO1, VMP1, VPS13C, VPS28, WAC, WASF2, WASL, WDR83OS, WFDC2, WLS, WNK1, WSB1, WTAP, WWTR1, XBP1, XRCC5, XRCC6, YAP1, YBX1, YBX3, YME1L1, YTHDC1, YWHAB, YWHAE, YWHAG, YWHAH, YWHAQ, YWHAZ, YY1, ZBTB16, ZBTB20, ZC3H13, ZC3H15, ZCCHC24, ZEB1, ZEB2, ZFAND5, ZFHX3, ZFHX4, ZFP36, ZFP36L1, ZFP36L2, ZNF106, ZNF207, ZNF292, ZNF503, ZNF638, ZNF706, ZRANB2
